Paper: PMC11976840
Source: Rummagene, which extracts columns of genes from supplementary tables. Genes are given as human symbols even where the study used another organism, and not in the table's order.

Column: 395_2025_1101_MOESM1_ESM.docx-0-1_antibody
Genes (20): AIFM1, BNIP3, CASP1, CASP3, CAT, CYBB, GSDMD, HMGB1, HSP90AA1, MAPK8, MLKL, MT-CO2, NLRP3, PGAM5, PPIF, TICAM1, TLR2, TLR3, TLR4, TNF
